Gene lists read by software from the paper's tables and supplementary files (Rummagene). Names were converted to human gene symbols, whatever the organism studied; row order is not kept.

Genes (302): KCNE3, RNF152, CAV2, MYO1A, VCAM1, STAT6, MEOX2, NFIX, JMJD8, ANXA4, ATRAID, TMCC1, FAM110D, MXD4, WIPF1, FLT1, CREM, MTSS2, ARHGAP31, FUCA2, USP6NL, DISP3, HOXB6, PHACTR2, STX7, HEY1, TMEM167B, PLEKHG5, NUAK1, LPCAT3, BMPER, DHRSX, KLF4, HIVEP2, OSBP2, CDC42EP1, COQ4, PRKAR2B, ASS1, IL2RG, ADAMTSL2, LMX1A, SHE, PTPN9, RTN1, RGS4, MECOM, EPDR1, BCAP31, IFI30, SPRY2, DIPK2B, DIPK2A, CTNS, ZNF318, LOXL1, TNFAIP2, ABCC8, NPR3, LIMK2, MOXD1, MAGI1, CNTNAP1, LOXL2, SEMA6C, CAV1, TBK1, SIRT5, TRPV2, UCKL1, FGR, TMEM119, KLHL3, MGAT3, CCDC126, ZNF366, PLIN1, ACKR3, PPP2R2B, SYDE2, RGS2, DCTN2, SSTR2, PDE9A, KIAA0040, PHTF2, GAS2L1, CD93, CNTN1, CHD5, CADM3, ASPH, CSPG4, HIPK1, KCTD12, EXOC3L1, S1PR1, PIK3C2B, TTC31, SLC4A2, PPP1R1B, ANKMY2, NHSL2, SCAF4, ACSS1, RAI1, PRSS23, MGMT, GADD45B, IRF2BP2, FAM193A, TRPC1, FHOD1, CZIB, ST6GALNAC4, PDGFB, GPR157, DUSP5, SLC37A2, ACVR1C, ADGRF5, THRA, CD3E, WSCD1, PPARA, DUSP6, PERM1, UBA7, IGFBP5, ADGRL3, CHAD, CD3D, PLEKHB1, SPEG, EPB41, ZHX1, PLCD4, ZBTB47, CDKN2C, AHNAK, SYTL2, MAMLD1, C1QTNF5, ATP2A3, MRTFB, SLCO3A1, HLF, TMEM100, LOXL3, RBP7, FABP4, PLPP5, KIAA0408, SLC1A6, FBXL8, CA4, TNK2, LAMTOR2, POGLUT3, WNT5A, F8, CYBRD1, CAPN2, PPP2R3A, PLEKHG3, CREG2, TRIM59, PLAAT1, STARD8, BHLHE40, SOX18, GRIK1, ANO6, CDC42EP4, TSPO, FABP5, SLC16A9, SNED1, CFAP97D1, SYBU, LOX, ORMDL3, IL17RC, DNASE1L3, TCF15, CRIP2, HOPX, RASSF2, RNF19B, SEMA3G, SLC48A1, LDB2, ARHGEF9, MYO1E, FMNL1, SCARA5, ITPR3, HLA-DMA, SUMF1, CMTM7, CTIF, ARHGAP45, AFAP1L1, GATA2, ZNF423, LMCD1, UAP1, RET, GLT8D2, SHROOM4, ME3, CFLAR, ASPN, ANTXR2, PLEKHN1, COL28A1, ABHD12B, PDGFC, SCARF2, TLCD3A, BMI1, MYO1F, MPPE1, FITM2, ESAM, ECRG4, ACVRL1, OLFML3, SLC16A7, PTGER3, ADGRA1, CAPG, DOT1L, MFAP5, ADAMTS15, FUCA1, MLLT6, HOXB3, LIFR, NLGN3, HCLS1, MTCL2, CHRD, RAI14, IMPA2, EFNB2, FES, TCF7L2, INPP5D, RAC2, LGR5, S100A4, FLI1, PEAR1, NAALAD2, IL15, DNMT1, RUSC2, NFASC, FCGBP, TSPAN18, SLC29A1, LASP1, MICU3, NR2F1, MYO1D, RCSD1, HYAL1, ADIPOQ, MLEC, CERCAM, CD44, FHL1, ARAP3, MYOC, THBD, STARD13, ARHGAP26, ACKR4, ELF2, TMEM204, CHST2, TPST2, STRN, CAMK2D, TNFRSF25, RAB30, KLF10, ERO1A, PLEKHA2, CTBP2, HPCAL1, RGMA, GFRA2, YAF2, CPEB2, LMOD1, CHSY1, GGT5, TAPBPL, HK2, KANK4
Column: 12864_2019_5801_MOESM3_ESM.xlsx-limit-Unnamed_1
Caption: Differential expression genes were analysed between ad libitum vs restricted feeding group in **3**  Table S3. The tissue specifically expressed genes (TPM ≥ 500) in three tissues of ad libitum group. (XLSX 215 kb)

Genes (1942): UFSP2, MAP2K2, MAPK1, FOXN2, NCAPD2, TNKS2, METAP1, RNF25, CXXC5, COL12A1, NBEAL1, LURAP1, CCDC93, TGDS, TBC1D20, RO60, NAF1, CHORDC1, PPP1R21, FIBIN, SLK, LRRC41, NEFL, UBN2, TSR1, BUD23, ABCA2, MLH3, BICC1, GSTO1, MAST4, IGF2, BLTP3A, CUEDC2, FRRS1, SHROOM2, EIF2AK2, YTHDC2, EPN3, SMG7, SPTLC2, WDR25, BMP2K, COQ3, SMARCD1, RPS6KL1, PAIP1, SLC6A17, NHP2, ING3, CCNF, MTFMT, NASP, MAP3K4, BRPF1, SLC37A3, EPHA3, CEMIP2, TMEM170A, DARS2, SLC4A1AP, RIOK2, GTF3A, TAF8, ABCC9, SRM, GATA4, RAPH1, BANP, ARHGAP11A, COL4A3, LTBP2, VPS18, PRKAG2, CCNH, AGTPBP1, XRCC5, PIGU, ORC2, RUBCNL, CASP3, TUBGCP3, HECW2, COLGALT2, CHRDL1, C6orf52, TTK, ANLN, DMD, CENPE, POLR1A, IPO8, MTA3, PHLPP1, MIOS, ZDHHC21, SLC12A2, DDX10, IFT54, ZNF142, OSTM1, CSRP2, BLTP3B, TPCN2, NOB1, MICAL3, PRICKLE1, SURF1, RAB3GAP2, PCYT1A, NUP43, SYVN1, DIAPH1, CCSER1, SCEL, FNDC1, RANBP10, KCTD10, ACTR5, UQCC1, WDR59, COP1, RIOK1, TPRN, FBXO32, NLE1, MRPS5, MRPL10, ATP2C2, TTC27, CYP19A1, TMEM150C, FUBP1, MPZL2, MANBA, BTBD6, SNX16, EDN2, LETM1, H6PD, ARHGEF10, ATP8A2, NDUFAF2, ST7L, FRMD1, TSHZ3, GEMIN4, MAD1L1, ASB6, BUD13, MTF1, AGPAT5, MAD2L1, ACYP1, LPAR2, MOSPD2, SLC38A12, DECR2, TPST1, GNB4, TRAIP, ST3GAL6, VPS37A, BMP15, VTI1B, STAG1, TMEM63B, CDV3, DCP1B, RANBP1, AMOTL1, NUSAP1, SHLD2, VPS35L, XYLT1, BPGM, COMMD8, BCORL1, LARP7, NACAD, DAP3, LRRC45, AASDH, MRPL32, ARID2, MAML2, RXRA, TCTN3, FDXACB1, CPAMD8, EPG5, RFC3, FARSB, LAPTM4B, ANKFY1, RPF1, RFT1, MED31, ARRDC4, CDC73, TRIM35, TIPIN, SLC15A4, IFT52, SERPINI1, METTL16, NUP160, PIAS1, ARG2, AP3B1, SRGAP1, NGFR, PAK1, STRADA, KIF4A, HEMGN, NUP107, PPP1R15B, FUNDC1, EXOC1, FZD7, ESS2, G2E3, SLIT3, PARN, ZP2, FBXO21, UTP18, DISP1, WSCD2, CEP192, RRP12, RNF17, RELN, PRDM10, SSH1, ADNP2, NOP16, SHQ1, CWC25, SYNPO2, COL4A6, PIK3R4, ZNRF3, TDRD15, SSBP1, UBAC1, ZNF622, TIMM50, WDR3, WDR5, NCAPG, ZMYM2, ATXN3, GRB2, FANCM, DEPDC7, UXS1, PTPRS, NUP93, MNAT1, CRISPLD2, PKP2, TTLL4, NUP54, DNAH7, LMTK2, PRKAR2A, CAPZA1, PGM3, TUBAL3, SFRP2, ZBTB10, TTF2, MRPL46, SMARCAL1, NAA30, GET1, GALNT11, UNC5C, REST, ADA2, PLPP4, ASXL1, SECISBP2, MYO5B, AFG2B, MNT, CNOT4, FAM91A1, DDX52, ZSWIM5, SMCHD1, ZFAND6, LRIG3, MIER1, AGPS, ZC3H3, BACE1, C17orf75, MPHOSPH10, KIF26A, SMAD1, KIF3B, NCAPD3, EFNB1, PPP4R3A, UBA6, ARHGAP6, MCTS1, TDP1, PIP5K1C, HELLS, STAMBP, AFF1, YTHDF1, MED7, DOP1A, CBLN4, ZUP1, SGCE, ANKRD22, CCDC90B, CPLANE1, ANKZF1, IPO13, PIGN, PIK3CD, SLC9A7, DSTYK, DSCC1, RAB11FIP3, PLS1, ZCCHC2, DPP8, ADSS2, SLIT2, JAKMIP2, MED8, TOM1L2, SH3TC1, SEC31B, PTPN2, TENT5C, PAFAH1B2, IPO11, GTF2H1, ITGA8, SIAH1, ZMIZ1, NEDD4, MAP2K4, RAB32, TNC, SNAP47, KLHL20, DSP, SYPL1, KDM3A, TMEM169, TMEM94, STXBP5, TRAF2, PCNA, CCM2, KICS2, SHTN1, ETV5, SNX19, HSPB2, C1QTNF2, CCDC88A, BTBD10, GID4, SP4, CBX7, PGAP3, C7orf25, ZNF516, BCL2L13, UBN1, GSS, NIP7, MICAL2, GLT8D1, ATP10A, CEP78, TTC14, MRPS23, THADA, ERCC4, FRAS1, PHETA2, RAB8B, UNG, TUBB2A, NR3C1, PABPC1L, UCK2, RCC1, SLITRK4, MLLT1, CASP8AP2, CNKSR3, ZMYND8, MDM4, CWF19L1, TAF1A, IQSEC1, ZC3H18, MAPK8IP3, STRIP2, TYRO3, MMRN1, PIF1, KMT2A, FASTK, STIL, CNTRL, MAPKAP1, STAR, CCNA1, RBPMS2, ZWILCH, AOX1, FOXL2, PPM1E, RSBN1L, PPRC1, CDK12, SMC6, PASK, REXO1, SIVA1, CD9, RAB6B, CCDC180, NCBP1, HIRA, CYP17A1, SPATA2, GNPDA2, MICALL2, SNRPG, MRE11, CHL1, OXR1, RBBP7, FREM2, TXNRD1, TPM4, KLHL2, PKNOX1, SMPD4, TNFRSF11B, UTP25, EDRF1, SMCR8, SFXN4, NCKAP5, CHAF1A, DNAAF6, ERAL1, ANKRD28, E2F6, PWP1, SELP, SH3GL3, ARMC8, PAPOLG, DENND10, AFTPH, TBC1D8, NUBP1, INTS8, TWNK, MFSD11, CPEB4, SLX4, TTC39A, AQR, SSX2IP, SUPT4H1, DCUN1D1, DNAL4, EMG1, TAF5, EXT2, PODXL2, P3H3, F13A1, PRPF4, STAM2, CKS1B, SHC4, MIS18BP1, SDK1, AHCYL1, APH1A, NPHP1, CCNB3, MCM5, ZBTB38, ERCC5, FAM114A1, CDK5RAP1, FAM162A, SLC25A14, GXYLT2, CCNE1, TSHZ2, PPIL4, CBR1, FAR1, ARHGAP5, MYO5A, CASP8, RAD18, CNOT2, REPS1, URB2, PGS1, DUSP14, NEK8, CETN1, PHC1, ARFIP2, QSOX2, JAM2, STARD3, TBC1D9, KIF23, EYA3, INPP5E, TASOR, UBE2G2, PDP1, CDKAL1, MGA, WWC2, HTT, ARMH4, MED14, ATAD2, DEPDC5, SMDT1, NCAPH2, PRMT9, ELMOD1, COG7, SCAF8, SEC23IP, NFIL3, MEMO1, RPA3, CCDC6, WNT16, UTP20, CENPF, PATL2, UVRAG, DNM1, GET4, ABHD17C, KHDC4, SLC30A9, THSD7A, MIB1, NR5A1, POMGNT1, FHL2, TTYH2, ECD, ANAPC7, CSGALNACT2, INO80, PDXDC1, SIN3B, TPX2, RBM15B, MSX1, AP4E1, HAGHL, WT1, PITPNA, DNAJC9, PLAA, IMPDH2, NOC3L, FAM13B, UCHL3, PSEN2, KRT19, ANKLE2, YEATS2, MGAT5, MBD4, SDC4, MTERF3, ZSWIM8, ACSL3, SLC2A3, EIF2B1, MEAK7, MCM3, CORO2B, NOP14, CISD2, SLC35F6, HSPH1, TRUB1, ZBBX, ATF7IP, ARFGEF1, NCOA3, GALNT7, RRP36, NUP58, GEMIN5, PKN2, AATF, ADGRA3, KBTBD8, GAK, EIF2B5, UTP4, TMEM192, TWSG1, LARP4B, TCEA1, CNEP1R1, INPP5F, HSPA12A, POLR2D, AMH, LRRC28, ASPM, KIF26B, CMTR1, DNAH1, AP5M1, CD276, MCTP1, KLHDC8A, ARRDC1, MYO10, PPIH, POLG, SCYL3, POLA1, LTBP1, GREB1, BTBD2, PNPT1, SLC2A1, PGRMC2, BACE2, GALNT16, XPNPEP1, DNAJA4, CAMSAP1, SCAMP4, PIP4P2, YTHDF2, ALMS1, REV3L, GATD1, XPO4, MAP1LC3C, WDR4, HHIPL2, IPMK, CDAN1, STK17B, MPZL3, UCHL5, CCDC3, NUP35, RLF, MRPS31, TFRC, RPS6KA1, NPNT, ITGB6, CCDC14, ZDHHC13, CDC34, PHPT1, LRRK1, RUBCN, METTL2A, NOM1, NEK1, CHGB, BLOC1S4, MRPL13, YEATS4, CELSR1, STRBP, TMEM47, RHOT2, C6orf132, GFPT2, RAVER2, SAAL1, AHCYL2, VCPIP1, SLC4A7, L3MBTL2, DNM2, NOL6, NDC80, ODC1, CYB5R5, TOPBP1, TAF9, DNAJC11, EZR, ING4, BRIX1, MYH7B, CCNT1, SCG3, CIAO3, TMEM248, GSDME, VAMP4, SMYD4, EXO1, SSH2, GALNT17, BRWD3, PKP1, CENPO, RACGAP1, PMS2, DLGAP5, KIF11, ENTPD4, TCTN2, SLC15A5, CPSF4, EDEM3, MED28, CEP85, FMN2, PRDM4, DIDO1, CORO1B, HEXB, SNX8, TRAF6, FZD1, EIF2D, DNAH3, GEMIN2, RAD54L2, COG6, LYST, PANK4, RAD51, DENND1A, DENND5A, PIKFYVE, ZNF319, USP30, COL4A5, FASTKD2, CD200, DESI2, ERC1, DTX2, BTG4, NMD3, YAP1, GRIN2C, ANO10, CDC23, BCL10, STK11IP, NEDD1, SH3BP2, PTPN4, LIG1, ZNF687, CDC45, CLBA1, EMX2, HACE1, ZNF462, COL2A1, CTDP1, CPXM2, LONRF2, RBM20, POLE2, BIVM, CEP57, SMURF2, KIF18B, IQCJ-SCHIP1, HDAC3, SPECC1, CASP2, NAIF1, DMXL1, DHODH, ATP6V1A, AKAP10, PTPRF, LMO4, BRF1, KIF18A, GALNS, SNRNP48, ABI1, MED27, CTPS2, WHAMM, EIF2AK1, USP43, RASA2, NRP2, CLASP1, POLR1E, TAOK1, RBM34, MSH2, DMXL2, ASAP1, SLC16A6, TTI1, ESCO1, GOLGA5, SLC20A1, NDC1, ARHGAP32, GMFB, HAPSTR1, WDR7, RAB9A, ANKRD13D, ULK1, RRP9, PIP5K1B, GNA12, DUS2, TTYH3, DTNA, KSR1, BRDT, DCBLD2, SYCP2L, CEP104, PTPRK, CEP162, KIAA1549, SRP9, CCBE1, PARVB, TES, EIF2B2, ZDBF2, CHD9, VPS13A, ABRAXAS2, BAIAP2L1, VPS26C, CBY1, MTFR1L, EXOC5, TAF12, PIP4K2B, PDXP, ZDHHC7, SYNRG, NUP62CL, CEP350, LARS2, IMPA1, TYSND1, TYMS, PEX10, ROR1, PDPR, FGFR3, STX2, TMEM33, MRPL1, TBPL1, JAM3, NPTX2, POLR3B, PWWP2A, PDCD6, CCP110, SLC30A6, CC2D2A, MAP2K3, PTBP3, LRRC40, CSNK1E, FMNL2, CERK, CDC25A, LCMT1, TMEM62, DNAAF10, NANOG, TTC4, OSTN, MTRF1, IFFO1, CAPN6, GPR161, TSEN2, SHPRH, PUS1, CHMP6, ZAR1, TRAPPC9, XPNPEP3, PPP2R3B, TMEM39B, SMAD3, MRRF, WFS1, INTS10, PLEKHA3, FBXO5, SLC45A4, WDR36, LMAN2L, CCDC25, CHTF18, RIF1, SGSM3, CCDC186, ZNF830, GSE1, ACBD6, PREX2, CDT1, NEURL1B, ESPL1, GPD2, SHOC2, TM9SF4, DTD1, CASTOR1, SLC45A3, RAB22A, MLLT10, NEK2, STIM2, SNRNP40, EMC2, SLC13A5, ERI1, CKAP2, NCDN, JPH2, GTF2E1, PSPC1, TRAM2, SBF2, MYCL, ODF2, CCDC71, ANAPC2, RBMX2, SLC35F1, KLHL24, PUM3, CDR2, UBXN2A, LARGE2, GCC1, P3H2, SLITRK2, VEGFC, NIN, E2F7, CDK1, HHLA2, TM7SF3, TMED8, TIMM44, LDAF1, PCNX2, TICRR, CCDC51, CRB2, ADAMTS7, PLK1, KLHDC1, ZPR1, IGF2BP1, SNRPD1, NMNAT3, CCDC134, UBLCP1, PKD2, BUB1B, SMARCD3, RPF2, EEFSEC, JAK2, LNPEP, RFXANK, SMAP2, HTATSF1, ZDHHC17, AVEN, SLC35G1, NSUN2, TFDP2, ANKRD52, ZSWIM3, SYNM, CDH11, UBE2W, IFT140, KLHL7, CYB5R4, SLC22A3, B4GALT3, RNF149, TAF7, POLR3A, CSTF3, XRCC6, TADA1, TBL2, SUGP2, CBX4, FAF1, MCM6, SUPV3L1, TSR3, THBS2, TPCN1, AP4B1, TBCK, KCNK2, VMA12, SLC4A11, HTRA2, PPIC, MME, FMR1, PTPN5, TEDC1, DENND4C, CUBN, UBR1, KIF20A, IRAG1, KLHL21, PRKCA, MFHAS1, CCNO, SCAPER, LAS1L, UNKL, KPNA2, LYPLAL1, CCNK, SGMS2, WWC1, DOCK10, SIRT6, MRPS30, SRBD1, IFT46, CDK14, GCC2, SENP1, CHGA, RLIM, IGSF11, ZDHHC3, CRK, GPN2, DYNLT1, WDFY4, TBC1D23, HEATR6, TENM3, CAPN5, CHST13, NUP37, SEC14L1, RICTOR, DHX57, QRICH1, VAPA, ERMP1, SALL4, MAPKBP1, NME3, GORAB, P3H4, C2CD5, CLSTN2, UVSSA, TRIAP1, DHX40, MAPKAPK3, POLG2, MAFG, YRDC, PTPN11, GALE, HSPA14, TDP2, DCAF5, TEF, SH3PXD2B, HSD17B2, INTS12, DDX20, ARHGDIG, ARHGAP40, DUT, IGF2BP3, NUFIP1, UNC5B, ST3GAL5, PFKFB4, SEMA3A, PPEF1, KNDC1, MAPRE2, SDAD1, RNF6, WDCP, FANCL, CEP63, BORCS5, AXIN2, PLA2G15, SETD1B, ESCO2, RRM2, BLNK, RPA2, ACOT9, HSP90AB1, SLC47A1, SMARCA5, ZC3H14, PIAS4, ESRP1, ITFG1, ASCC2, ANGEL2, MIDEAS, CPSF4L, ZNF639, SEC61A2, INTS6, LRP3, KIFAP3, LEMD2, HHIPL1, ATP6V1H, FAM13A, MYEF2, TUSC2, DHX37, ZC3H12A, FEN1, TERF1, B4GALT5, CDK5RAP2, TENT4A, NTPCR, SCAMP5, UHRF1, EIF4ENIF1, NAA25, CSRNP1, DIP2C, HSF2, NUP155, CACHD1, GPR107, DTNBP1, PRKAA1, ZFYVE19, TMEM175, DAB2IP, TASOR2, TMEM132B, LRBA, SNRNP27, KDM5A, CDC20, FIRRM, PCGF6, WIPF2, TMEM201, SLC38A11, RYBP, PDLIM3, JADE1, TRERF1, DSN1, LHX8, EIF4E1B, HAUS8, NR0B1, CNNM2, TAB1, ANKRD44, TBC1D5, VAT1L, KMT5B, SNX25, CACNA1H, ACTL6A, PARD3, DHRS7B, THUMPD2, PARL, UTP6, RUFY1, RAD54L, ATRNL1, PCDH8, CYRIB, KNOP1, ATP9B, SFT2D2, AGK, ATG4C, VRTN, PCNX4, CUL1, MYBL2, PPP1R12B, STX18, HTRA3, POLR3H, NOL8, BCCIP, ACVR1B, PGAP2, NSRP1, SINHCAF, MAP1A, PACS2, KIAA1217, FAT4, PTPN21, THOC1, AP5Z1, TNIK, PLIN3, SUPT20H, GINS1, WRAP73, NAA35, SRPK1, ACTA1, FSCN1, BMP6, TMEM184B, NCLN, ZZZ3, ILKAP, NR3C2, CSTF1, PANK3, TRIT1, LPAR4, ZP4, EXOSC7, EPS8, HDDC2, DZIP1, ASCC1, BCL9L, RAB19, LHCGR, MPP7, TDRD6, SLC66A1, NECTIN3, HPRT1, RBM38, DPP9, CASKIN2, AAK1, ANKRD27, EXOSC9, WDR83OS, KIAA0586, SPATA6, PRDM2, NUF2, RPS19BP1, NUP133, ARHGEF3, MTMR1, ZBTB11, ARL5A, EEF1AKMT1, APRT, CNOT10, TMEM101, VMA21, ARNT2, ENPP4, R3HDM4, PDE12, CYLD, PDLIM7, PTPN13, BARD1, CYP11A1, NCOA2, TECPR2, AGGF1, RRAGD, PRADC1, MYBBP1A, FOLR1, AIMP2, CELF1, MCC, NACC2, TFCP2, NRXN1, CEP164, RTEL1, SECISBP2L, KCTD20, RNASET2, PIK3AP1, ELAC2, TTC28, ERCC6, TRMU, MAN1C1, TMEM168, RRAD, PRUNE1, FAM76A, TMEM259, COL4A4, PPP1R36, WRN, YWHAG, MED10, NCK2, SRSF4, CCDC43, DIPK1A, MTMR12, ATPAF1, PRKAB2, PPTC7, VIRMA, POMT1, KATNIP, HAUS2, EEIG1, HEATR5B, ARL8B, INCENP, DYNLL1, WDR75, RTTN, ZCCHC17, ATAD2B, SKA3, WNT4, MTFR2, AFF4, PFDN4, PSIP1, SLC15A1, SLC38A6, RBM45, GDAP2, TCF21, RFTN2, DCPH1, NUDT4, SGSM2, LTAP1, MAN1A2, SLC35B4, RSF1, PTPN1, SWAP70, BTF3, PIK3CA, HID1, SLC25A42, OTUD3, ETS2, STK38L, IL13RA1, CBL, FBXO25, SH3D19, RRP15, ALS2, ZFPM1, N4BP1, STXBP6, ABLIM1, RERG, ZFAND5, NAE1, RBP3, SEC22A, ELK4, FARP2, DNAJC16, LNPK, UBE2V2, MTOR, TUBGCP6, IRAG2, HEPH, PPP1R13B, ABCA5, KATNA1, NARF, CHD1L, ECT2, SPICE1, KAT2A, MMP17, DCAF7, LLPH, TNFSF13B, MACIR, PITRM1, AURKA, FAM171A1, TRNT1, RCC1L, B4GALT4, QTRT2, FAM117A, TNRC6B, DNAJC5, ELP2, POLR1C, RUVBL1, VASH1, DBF4, ARPP19, CDCA7, VIPAS39, GFOD2, PREX1, CSNK1G1, HECW1, BRAP, TULP3, URB1, TOP3B, NANOS1, PDZD11, MKI67, SUFU, ZFYVE16, UMPS, KIF3A, HSPB8, RAD17, FBXO43, RBBP8, LRATD1, ENC1, SLC7A6OS, AURKAIP1, INPP4B, RSL1D1, ZNF106, N4BP2L2, TXN2, MCM4, TNKS, HBP1, ZBTB1, POLR2H, PARP12, NVL, SLC35E1, EIF4E2, LLGL1, TRIP4, SPRTN, BMAL1, TADA3, FKBP15, MAP1B, HAUS6, MSANTD4, PRKCI, VANGL1, DDX31, CCDC77, LEPROTL1, BICD2, CLIP2, SCNM1, NELFCD, BBX, TAF5L, GTF2A1L, ICE1, KPNA7, WDR20, PSMD10, POLR3E, ARL2BP, DLG1, RNF151, EXOSC2, PDS5B, BRPF3, HTR1B, PPP2R2D, PRKD1, KAT6B, PDCL3, FAM114A2, PYROXD1, SLC9A8, ZNF628, UBR3, NMT2, GTF2B, AP1AR, CDK13, APLF, AAAS, OLFM3, BUB1, ST3GAL4, CHRAC1, GEN1, RB1, BBS2, GRHL1, SH3PXD2A, KLHL13, FOCAD, CAMLG, EXOG, EPC1, NAT10, TDRD5, COIL, NCAM1, PLEK, USP33, GLS, BLOC1S6, TUBGCP5, AKAP11, PRMT3, FOXK1, AGO3, TRAF3IP2, TMEM260, CTNNAL1, GRAMD2A, KIF2C, CEP170B, DNAJC27, NFAT5, PTPRN2, LANCL2, INTS7, BNC1, BFAR, DVL3, RPS6KC1, DENR, ARVCF, DROSHA, TBC1D14, TMEM121, COX10, RAP2C, NPTN, WDR12, BRCA1, EED, CDON, SIDT1, KLHL27, WDR18, CHMP1A, FBXO11, C9orf78, UBE2E1, HOMER3, SLC25A30, BCLAF3, ATP2B2, LRCH2, TRIM23, SPDL1, MTPAP, NUDCD1, CDH2, CFAP221, GLI2, LIPG, BIRC7, NFRKB, GNG10, PRDM11, MTMR9, KHDRBS1, MOS, MTMR6, SPATA2L, MFN2, NEIL2, MLXIP, TSNAX, RRP1B, BEND3, BRD10, PAK1IP1, OSBPL10, DDX18, DTX4, PHF6, ATP7A, NABP1, MIEF2, AREG, SELENON, NEFM, ARFRP1, WDR47, REV1, KLHDC3, RRP7A, FSTL1, HMG20A, MAGI3, RABL6, DSE, ZNF292, ITGB3, RIN3, TMEM38A, CCNB2, CDH4, RPAP3, STK31, DCUN1D4, PIK3C2A, CWF19L2, SERHL2, PYCR3, UBE3C, SUGP1, MAP3K3, RALY, ORC1, STAT1, WDR48, ZCCHC10, TNFAIP1, MTURN, DEPDC1, ZBTB48, PSMG1, B3GNT2, AVL9, LAMP2, CDH3, MASTL, DOLPP1, DDX49, UBE2O, C1orf159, EML4, POGLUT2, ASNSD1, HMGXB3, CLCN5, TNS3, CRAMP1, GDPD2, ZFAND2A, CDKN1A, PDK1, WDR24, EPC2, SNF8, C1orf35, PAPSS1, PCID2, FOXP4, ADARB1, SEH1L, DDX6, HEATR1, SLC22A4, SIK2, HSD17B7, ZNF518B, NT5C3B, KLHL11, SKIC8, MPI, CPTP, WEE2, SNX30, KIAA2013, MED16, MTHFD2, TIAL1, UHRF2, HPF1, EFHC2, VPS50, DISC1, STON1, SGO1, MED15, SEMA3C, DIS3, CRYM, GSTCD, BIRC5, MCU, WDR53, GPHRB, BTBD9, ATXN1L, NAA16, CENPI, ACSL4, TSEN54, MAP4, CA10, RPS6KA3, EMC8, RIOX2, SMAD2, IDE, SVIP, PPIP5K2, UBE2D1, ADAMTSL3, RINT1, GTPBP10, NCOA5, CFAP97, TIMM22, TERT, HMCN1, TTC7B, PDE5A, FSHR, GPR137C, DGKQ, RADX, LZTS2, SOCS6, DDX47, MCM2, ZRSR2, GMNN, ASF1A, ATG3, SMC4, TBP, WWP2, RPAP1, LARP1B, KIF21B, L3HYPDH, HEATR3, SEC24D, FOXO4, RNF123, TRAFD1, WDR19, LSM14B, CAPRIN2, KYAT3, PBK, COX19, RFWD3, LSG1, UTP3, MCMBP, PRKDC, TBC1D2B, MED21, SYNJ2, ACTR6, SLC9D1, SOD3, PIK3CB, ADAD1, PPM1D, NUTF2, NOC4L, TSN, CNNM4, PHLPP2, PLK3, RRM1, SARNP, KIF15, GCLC, NHSL3, KIAA0232, RND3, OSBPL5, RAB5B, UBXN6, PDE4DIP, XPC, DIP2B, SMC2, BPNT2, MAP7D3, TCP11L1, WRNIP1, LPCAT2, MYO1H, MDM2, RIPOR3, RFC4, EDC3, MRPS9, SNIP1, DICER1, SASS6, RNF126, DNAJC21, TOPORS, TTC21B, PPP4R1, CSPP1, EPB41L3, VAC14, ELOVL7, YTHDF3, B4GALNT4, HAT1, MRPS2, OGFOD3, TBPL2, THAP5, SLC25A15, MRPL47, SMOC2, SPSB3, SKP2, MSL3, LANCL1, KBTBD4, BRD3, PRPF38A, TIPARP, DAZL, DCPS, MTMR4, VPS13B, OBI1, SURF6, EPS15L1, ITGAV, EOMES, SCAF11, IMP4, UTP15, PDCD2L, NEO1, GTSE1, NSUN5, GMEB2, ERN1, PIM1, BRCA2, SLC10A7, CDCA3, PLXNB1, MAD2L1BP, RNF207, TRAPPC12, IKBKB, EIF2A, TDRD7, USP38, COQ5, TCEA2, EZH2, POLR1F, SLC19A2, TARS3, TAF11, KIAA0319L, IGSF3, TENT5B, CHM, AARS2, IFT122, USP31, TIRAP, TP53BP1, RAB31, RNF214, DOCK5, ENTPD1, NRSN1, SNRPF, PDCD2, SLC68A1, GPR37, ARL5B, IGF1, CTPS1, PARM1, DKK3, RBM33, E2F4, LONRF1, ACAP3, DCLRE1A, PMS1, FUT8
Column: 12864_2019_5801_MOESM3_ESM.xlsx-limit-Unnamed_7

Genes (311): KYAT1, PSPH, HPD, GGACT, MOCS2, ECHDC2, CYP1A1, BAAT, CDH1, PAQR7, PTS, SLCO4A1, MAP7, SPINK4, VTN, SLCO1A2, CREB3L3, ADAMTS13, STEAP3, RHOBTB1, KDSR, HSD3B7, SLC38A4, CAMK1D, CYP2U1, PLA1A, ATP7B, CP, CASP6, ABCC6, ABCB11, SLC38A3, CYP4V2, AHSG, HHEX, LYG2, F9, TBCA, SEC16B, TM6SF1, SLC2A9, SPINK7, ESRRG, ITIH2, SDR9C7, SLC16A2, IGFALS, SEPSECS, CPB2, HMGCS2, SERPINA10, EPHX1, PAH, FGG, F13B, AGPAT2, SIGMAR1, MAL2, ACSM3, DMGDH, FOXRED1, NDFIP2, IL1RAP, BBOX1, PLA2G12A, EAF2, SLC1A1, TIMD4, NUDT5, AFMID, PMM2, XYLB, F10, KCNK1, NUP210, HAO1, GC, LEAP2, DPYS, ELAPOR2, UGT8, ANKH, TM6SF2, CDO1, SERPINA1, C6, RMDN1, TIMM21, FGA, ACOX2, MASP2, WFDC2, ADRA1B, NQO1, GORASP1, SLC2A5, NADSYN1, TMEM41A, LRRC8D, FGB, PROZ, CHIA, MS4A15, AGMO, AMBP, UPB1, PLCXD1, MAP7D2, TMEM14A, ASPG, HMOX1, SLC39A14, CFI, OIT3, BPHL, TINAG, APOH, GCH1, GPR146, FZD3, GSTA3, NAPRT, METTL27, GYS2, BDH2, DIO1, BPNT1, FAH, MTMR11, SLC16A5, CDA, SERPINF2, CBX6, GPT2, NCEH1, SERPINA4, ACSL5, COMT, PDE11A, PI4K2B, KIAA1958, MELTF, F7, A1CF, CGN, RHPN2, ELOVL2, ADHFE1, ASB9, ECH1, C8B, CHDH, FADS6, PHKA2, KNG1, SDSL, LRP4, GAA, SLCO1B3, CYP1A2, AGXT, NR5A2, FETUB, ECHDC3, TM4SF4, SMIM14, GDPD5, CSAD, FBXL12, ENPEP, HAL, GJB1, DHFR, PBLD, ESRP2, PRPS2, PGLYRP2, PANK1, PAFAH2, GPLD1, PROX1, IL20RA, TMPRSS6, RDH10, PCSK6, ETNK2, NGEF, MCRIP2, FAM20A, SIGIRR, SLC31A1, MTR, SLC41A3, CALML4, NDUFC2, SLC35H1, ILDR1, PIGR, GALM, NAXD, BCL2L14, GNMT, SLC30A10, HGFAC, HRG, SLC39A5, UROC1, AMDHD1, DCXR, BTD, F2, SLC26A5, CRAT, HABP2, CYP39A1, MAT1A, IYD, SERPINC1, C4A, SULT1C4, AGMAT, KYNU, RBP4, ADK, RPS6KB1, GM2A, CREB3L2, ANGPTL3, SPR, MSRA, SLC51A, ELOVL6, NIT1, MBL2, HNMT, MTTP, FGGY, AQP9, PROC, GSTZ1, KLB, AMT, FA2H, MARCO, APOB, SARDH, FBP1, NME4, PLEKHA7, CPN1, CYB5R2, GRHPR, PALMD, TMEM82, XPNPEP2, MTHFS, HAAO, GATM, IFI27L2, MASP1, KRT8, PHGDH, KCNK5, SPCS2, APOA5, TENT4B, HGD, PPDPFL, ABCC2, F5, EPB41L4B, KGD4, OSGIN1, SLC27A5, COMTD1, AMACR, AP3S1, SERPIND1, CYP7A1, KMO, RGN, HPGD, GPAM, ALDH8A1, CLC, BCL2L15, C8A, CYP2S1, PARP9, ADH6, SPP2, SBK3, ENTPD8, TTC36, IL1R1, SORL1, MBOAT2, SLC7A2, GANC, CPPED1, TAT, AOC1, DERA, GCHFR, NR1H4, FTCD, MOCOS, IGDCC4, C2, TTR, TTPA
Column: 12864_2019_5801_MOESM3_ESM.xlsx-limit-Unnamed_13

Paper: PMC6532148 (part 1 of 2)
